Paper: PMC6350721
Source: Rummagene, which extracts columns of genes from supplementary tables. Genes are given as human symbols even where the study used another organism, and not in the table's order.

Column: main.nxml--Symbol
Caption: or down-regulation, 26 genes were identified to be differentially expressed between hMSC-AML and hMSC-HD (**Table 4**)  List of the 26 differentially expressed genes identified by WNT signaling pathway PCR array assayWNT7BWNT11WIF1CXXC4TCF7PORCNLEF1WNT16WNT5BPITX2RHOATCF7L1PPARDPRICKLE1WNT10ABCL9FZD3KREMEN1VANGL2FRZBFZD1MMP7SFRP1FZD9SFRP4NKD1
Genes (26): SFRP4, FZD9, WNT11, PORCN, FRZB, KREMEN1, WNT10A, PRICKLE1, SFRP1, TCF7, MMP7, LEF1, WNT16, WNT7B, VANGL2, RHOA, BCL9, WNT5B, WIF1, FZD3, PPARD, TCF7L1, FZD1, CXXC4, PITX2, NKD1
